Paper: PMC13337491 (part 3 of 3)
Gene lists read by software from the paper's tables and supplementary files (Rummagene). Names were converted to human gene symbols, whatever the organism studied; row order is not kept.

Column: 41593_2026_2300_MOESM8_ESM.xlsx-6i_TDP43_ALS_vs__HC-Column1; 41593_2026_2300_MOESM8_ESM.xlsx-6i_TDP43_ALS_vs__HC-gene
Genes (2137): A2M, AAMP, AASDHPPT, ABAT, ABCA1, ABCA2, ABCB1, ABHD17B, ABHD2, ABI2, ABLIM1, ABLIM3, ABR, ACAA1, ACADM, ACADVL, ACAP2, ACBD3, ACBD5, ACHE, ACLY, ACO2, ACOT7, ACOX1, ACSBG1, ACSL6, ACTB, ACTG1, ACTN4, ACTR10, ACTR1A, ACTR1B, ACTR3, ACYP2, ADAM23, ADAMTS1, ADAMTS9, ADAR, ADCYAP1R1, ADD1, ADD3, ADGRG1, ADI1, ADIRF, AEBP1, AFF4, AGAP1, AGFG1, AGPAT1, AGPAT3, AGPS, AGT, AGTPBP1, AHCYL1, AHCYL2, AHNAK, AHNAK2, AHSA1, AIF1, AIF1L, AIFM3, AK1, AKAP11, AKAP12, AKAP6, AKAP9, AKIRIN1, AKR1B1, AKT1, AKT3, AKTIP, ALAD, ALCAM, ALDH1A1, ALDH1L1, ALDH2, ALDH3A2, ALDH5A1, ALDH6A1, ALDH9A1, ALDOC, ALKBH5, ALOX5AP, AMER2, AMFR, AMOT, AMOTL2, ANAPC11, ANAPC16, ANGPTL4, ANK2, ANK3, ANKFY1, ANKH, ANKHD1, ANKRD10, ANKRD11, ANKRD17, ANKRD40, ANKS1B, ANLN, ANP32E, ANTXR1, ANXA2, ANXA5, ANXA6, ANXA7, AP1S2, AP2A1, AP2M1, AP2S1, APBB1, APC, APC2, API5, APLNR, APLP1, APLP2, APOC1, APOD, APOE, APOL2, APOL6, APP, APPL1, APPL2, AQP1, AQP4, ARCN1, ARF3, ARF5, ARGLU1, ARHGAP12, ARHGAP21, ARHGAP23, ARHGAP26, ARHGAP35, ARHGAP5, ARHGDIA, ARHGDIB, ARHGDIG, ARHGEF10, ARHGEF17, ARHGEF2, ARHGEF4, ARHGEF6, ARID4B, ARIH1, ARL2, ARL2BP, ARL3, ARL6IP4, ARL6IP5, ARL8A, ARLN, ARMCX3, ARNT2, ARPC3, ARPC4, ARPC5, ARPC5L, ARPP19, ARRB1, ARRB2, ARRDC3, ARRDC4, ASAH1, ASAP1, ASH1L, ASPA, ASPH, ASPHD1, ASPNAT, ASRGL1, ASXL1, ATAD1, ATF4, ATG4C, ATL1, ATN1, ATOX1, ATP1A2, ATP1A3, ATP1B1, ATP1B2, ATP2A2, ATP2B4, ATP2C1, ATP5F1A, ATP5F1B, ATP5F1D, ATP5F1E, ATP5IF1, ATP5MC2, ATP5ME, ATP5MF, ATP5MG, ATP5PD, ATP5PF, ATP6AP1, ATP6AP2, ATP6V0A1, ATP6V0B, ATP6V0C, ATP6V0D1, ATP6V0E1, ATP6V0E2, ATP6V1A, ATP6V1B2, ATP6V1D, ATP6V1E1, ATP6V1F, ATP6V1G2, ATP9A, ATPAF1, ATRNL1, ATRX, ATXN10, ATXN2, ATXN7L3B, AURKAIP1, AZIN1, B2M, B3GAT1, B4GALT5, BAALC, BABAM1, BACE1, BACH1, BAG1, BAG3, BAG6, BANF1, BASP1, BAZ1B, BAZ2B, BBLN, BBS2, BCAN, BCAP31, BCL2L1, BCL2L13, BCL2L2, BCL6, BCR, BEX1, BEX3, BEX4, BEX5, BHLHE40, BHLHE41, BIN1, BLOC1S1, BLTP2, BLVRB, BMERB1, BMPR2, BNIP2, BNIP3L, BOD1L1, BPNT2, BRD10, BRD2, BRD7, BRI3, BRSK1, BSCL2, BSDC1, BSG, BST2, BTBD1, BTF3L4, BTG2, BUD31, C11orf58, C11orf96, C12orf57, C14orf132, C1QA, C1QB, C1QC, C1S, C1orf122, C1orf198, C1orf21, C3, C6orf62, C9orf78, CA2, CAB39, CABP7, CADM1, CADM2, CADM3, CADM4, CADPS, CALCOCO2, CALD1, CALM2, CALM3, CALR, CALU, CAMK2G, CAMK2N1, CAMK2N2, CAMSAP2, CAMTA1, CAND1, CANX, CAPG, CAPN1, CAPN2, CAPN3, CAPRIN1, CAPZA2, CAPZB, CARNS1, CASC3, CAST, CAT, CBX3, CBX5, CBX7, CCDC124, CCDC136, CCDC47, CCDC50, CCDC82, CCDC85B, CCDC88A, CCDC92, CCM2, CCNI, CCNL2, CCNY, CCP110, CCPG1, CCSER2, CCT6A, CD14, CD163, CD4, CD44, CD47, CD63, CD68, CD74, CD81, CD9, CD99, CD99L2, CDC16, CDC37, CDC37L1, CDC42BPA, CDC42SE2, CDC73, CDK2AP1, CDKN1B, CDS2, CEBPB, CEBPD, CEND1, CENPB, CEP350, CERCAM, CFAP298, CFAP36, CFDP1, CFL1, CFL2, CFLAR, CGGBP1, CHCHD2, CHGA, CHGB, CHI3L1, CHLSN, CHMP1A, CHMP1B, CHMP2A, CHMP3, CHMP4B, CHP1, CHPT1, CHTOP, CHURC1, CIRBP, CKAP5, CKB, CLASP2, CLCN3, CLCN4, CLDN11, CLDN5, CLDND1, CLIC4, CLINT1, CLIP1, CLIP2, CLIP3, CLIP4, CLK1, CLSTN1, CLSTN3, CLTA, CLTB, CLU, CMAS, CMIP, CMPK1, CNBP, CNDP1, CNDP2, CNN3, CNOT8, CNP, CNPY3, CNTN1, CNTN2, CNTNAP1, COBL, COL4A2, COL4A5, COL6A1, COLGALT2, COMT, COPA, COPB2, COPE, COPRS, COPS2, COPS6, COPS9, COPZ1, CORO1C, CORO2B, COTL1, COX11, COX14, COX4I1, COX6A1, COX6C, COX7A1, COX7A2, COX7A2L, COX7C, COX8A, COXFA4, CPE, CPEB4, CPLX1, CPLX2, CRABP1, CRBN, CREB3, CREBL2, CREBRF, CRELD1, CREM, CRTAP, CRYAB, CRYL1, CSDE1, CSF1R, CSNK1D, CSRP1, CST3, CSTF2T, CSTF3, CTDSP2, CTIF, CTNNA1, CTNND1, CTNND2, CTSB, CTSD, CTSL, CTSS, CTSZ, CTTN, CUEDC2, CUL3, CUTA, CUX1, CWC15, CXXC5, CYB5B, CYB5R3, CYBA, CYBB, CYC1, CYFIP1, CYLD, CYSTM1, CYTH1, DAAM2, DAP3, DARS1, DAZAP2, DBI, DBNDD2, DBNL, DCAF7, DCAF8, DCAKD, DCLK1, DCLK2, DCN, DCTN1, DCTN2, DCTN3, DCTN4, DCTN6, DDAH1, DDHD2, DDIT3, DDIT4, DDR1, DDRGK1, DDX17, DDX24, DDX42, DDX5, DEGS1, DEK, DEPP1, DHCR24, DHRS7, DHX15, DHX36, DKK3, DLG1, DLG2, DLG4, DMTF1, DMTN, DNAJA1, DNAJA2, DNAJA4, DNAJB1, DNAJB2, DNAJB4, DNAJB9, DNAJC21, DNAJC5, DNAJC6, DNER, DNM1, DNM1L, DNM2, DNM3, DOCK1, DOCK4, DOCK5, DOCK9, DPY30, DPYSL2, DPYSL3, DRAP1, DST, DSTN, DTD1, DTNA, DUSP1, DUSP22, DUSP3, DYM, DYNC1I1, DYNC1I2, DYNC1LI2, DYNLL2, DYNLRB1, EBNA1BP2, ECE1, ECH1, ECHDC1, ECHS1, ECPAS, ECSIT, EDIL3, EDNRB, EEA1, EEF1A2, EEF1B2, EEF1G, EEF2, EFCAB14, EFHD1, EFR3A, EGFL7, EGLN1, EHBP1, EHD1, EHD3, EHMT1, EID1, EIF1, EIF1B, EIF2AK1, EIF2AK2, EIF2S1, EIF3A, EIF3B, EIF4A1, EIF4A2, EIF4B, EIF4E3, EIF4EBP2, EIF4H, EIF5, EIF5B, ELAVL1, ELAVL3, ELL2, ELMOD1, ELOVL1, ELOVL5, ELOVL7, ELP3, EMC10, EMC2, EMC4, EMC7, EML2, ENAH, ENG, ENHO, ENO1, ENO2, ENOPH1, ENPP2, ENPP4, ENSA, ENY2, EPAS1, EPB41L1, EPB41L2, EPB41L3, EPDR1, EPHX1, EPRS1, EPS15, ERBIN, ERC1, ERGIC2, ERGIC3, ERMN, ERRFI1, ESD, ESYT1, ESYT2, ETFB, ETNK1, ETNPPL, EVI2A, EVL, EXOC5, EXOC6B, EXOC7, EZH1, EZR, F3, FABP3, FADS2, FAF1, FAIM2, FAM107A, FAM107B, FAM120A, FAM13B, FAM162A, FAM168A, FAM168B, FAM174A, FAM177A1, FAM181B, FAM199X, FAM219A, FAM3C, FAR1, FASN, FBXL17, FBXL3, FBXL5, FBXO2, FBXO32, FBXO44, FBXO7, FBXW2, FBXW4, FBXW7, FCER1G, FCGBP, FCGR3A, FDFT1, FER, FERMT2, FEZ1, FEZ2, FGF1, FGF12, FGF2, FGFR1, FGFR2, FGFR3, FIS1, FKBP5, FKBP8, FLOT1, FLOT2, FLT1, FMNL2, FN1, FN3K, FNBP1, FNIP1, FNTA, FNTB, FOS, FPR1, FRA10AC1, FRYL, FSTL5, FTH1, FTL, FUBP3, FUT8, FXR2, FXYD1, FXYD5, FXYD7, FYN, G3BP2, GABARAP, GABARAPL2, GABBR1, GADD45B, GADD45GIP1, GALNT15, GAP43, GAS7, GATD1, GATM, GCLC, GDAP1, GDE1, GDI1, GET1, GFAP, GGNBP2, GHITM, GIPC1, GIT1, GJA1, GLDN, GLRX, GLS, GLUD1, GLUL, GMPR, GNAI1, GNAI2, GNAI3, GNAO1, GNAQ, GNB1, GNB2, GNB4, GNB5, GNG10, GNG3, GNG7, GNPTG, GNS, GOLGA2, GOLGA7, GOLIM4, GOLM1, GPATCH2L, GPBP1, GPC1, GPD2, GPKOW, GPM6A, GPM6B, GPNMB, GPR137B, GPR34, GPR37L1, GPRC5B, GPSM2, GPX3, GPX4, GRAMD2B, GRB2, GRHPR, GRINA, GRIPAP1, GRK3, GRN, GRSF1, GSK3B, GSN, GSR, GSTK1, GSTM3, GSTP1, GTF2I, GUK1, H1-0, H1-10, H1-2, H3-3A, HABP4, HACD3, HADHA, HADHB, HAGH, HAMP, HAPLN2, HCFC1R1, HCLS1, HCN2, HDDC2, HDGF, HDGFL3, HDHD2, HDLBP, HEBP1, HECTD1, HEPACAM, HERC2, HEXIM1, HIGD2A, HILPDA, HIPK1, HIPK2, HIPK3, HK1, HMBOX1, HMOX2, HNRNPA0, HNRNPA2B1, HNRNPA3, HNRNPC, HNRNPD, HNRNPDL, HNRNPF, HNRNPH3, HNRNPL, HNRNPU, HNRNPUL1, HNRNPUL2, HOMER3, HOOK3, HOPX, HP1BP3, HPCAL1, HPRT1, HPSE2, HRAS, HS6ST1, HSBP1, HSD17B4, HSDL2, HSP90AA1, HSP90AB1, HSPA12A, HSPA1A, HSPA1B, HSPA2, HSPA8, HSPB1, HSPB6, HSPB8, HSPD1, HSPE1, HSPH1, HTATSF1, HTRA1, HYOU1, ID1, ID3, ID4, IDH2, IDH3B, IDS, IFI16, IFI27, IFI30, IFI6, IFITM3, IFNGR1, IFRD1, IGFBP7, IGIP, IK, IKBKB, IL13RA1, ILF3, IMMT, INF2, INPP5F, INTS10, IPO13, IRAG1, ISCU, ISOC1, ITCH, ITFG1, ITGAV, ITGB1, ITGB1BP1, ITGB8, ITM2A, ITM2B, ITM2C, ITPK1, ITPKB, ITPR2, ITPRID2, JAM2, JAM3, JMJD1C, JTB, JUN, JUND, KANSL1, KAT2B, KATNAL1, KAZN, KCNAB2, KCNJ10, KCNJ16, KCTD12, KCTD2, KCTD3, KDM5C, KDSR, KIAA0513, KIAA0930, KIDINS220, KIF1A, KIF1B, KIF1C, KIF21A, KIF3A, KIF3B, KIF3C, KIF5A, KIF5B, KIF5C, KIFAP3, KLC1, KLHDC2, KLHL2, KLHL24, KLHL5, KLK6, KMT2C, KMT2E, KMT5B, KPNA1, KPNA4, KRTCAP2, KTN1, KXD1, LAMP1, LAMP2, LAMP5, LAMTOR1, LAMTOR4, LANCL1, LAP3, LAPTM4A, LAPTM4B, LAPTM5, LARP4, LARP7, LASP1, LCP1, LDHB, LDOC1, LENG8, LGALS1, LGALS3BP, LGI3, LIFR, LIMCH1, LIMK1, LIN7C, LIPA, LITAF, LLGL1, LMAN1, LMBRD1, LMNA, LMO2, LMTK1, LONP2, LPAR1, LRIG1, LRP1, LRP4, LRPAP1, LRPPRC, LRRC47, LRRC4B, LRRFIP2, LSAMP, LSM4, LTAP1, LTBP3, LUC7L, LUC7L2, LUC7L3, LUZP1, LZIC, M6PR, MACF1, MAF, MAF1, MAGED2, MAGEH1, MAL, MAN2A1, MANF, MAOB, MAP1A, MAP1B, MAP1LC3A, MAP1LC3B, MAP2, MAP2K2, MAP2K4, MAP3K5, MAP3K7, MAP4, MAP4K4, MAP7, MAP7D1, MAPK1, MAPK10, MAPK3, MAPK4, MAPK8IP1, MAPK8IP3, MAPK9, MAPRE1, MAPRE2, MAPRE3, MAPT, MARCKS, MARCKSL1, MAT2A, MAT2B, MBD2, MBNL2, MBOAT2, MBP, MCAM, MCCC1, MCF2L, MCL1, MCRIP1, MDH1, MDM4, ME1, MEGF9, METAP2, METRN, METTL26, METTL9, MFAP1, MFF, MFN2, MFSD1, MGST1, MGST3, MIA3, MICOS10, MICU1, MID1IP1, MIF, MIGA1, MINK1, MLC1, MLF2, MLLT11, MLLT6, MMD, MMP24OS, MOAP1, MOB4, MOBP, MOCS2, MOG, MORC3, MORF4L1, MPC1, MPHOSPH8, MPP1, MPRIP, MPV17, MRAS, MRFAP1, MRFAP1L1, MRO, MSI2, MSN, MSRA, MSRB2, MT1E, MT1X, MT2A, MT3, MTCH1, MTCL3, MTDH, MTHFD2, MTLN, MTMR10, MTMR3, MTSS2, MTURN, MTUS1, MVB12B, MXI1, MXRA7, MYEF2, MYG1, MYH10, MYH14, MYH9, MYL6, MYL6B, MYLK, MYO10, MYO6, MYRF, N4BP2L2, NAA38, NABP2, NACC2, NADK2, NAP1L4, NAP1L5, NAPA, NAPB, NAPG, NARS1, NBL1, NCAM1, NCAM2, NCAN, NCBP2, NCDN, NCKAP1, NCOA7, NCOR2, NCS1, NDE1, NDFIP1, NDRG1, NDRG2, NDRG3, NDRG4, NDUFA1, NDUFA10, NDUFA2, NDUFA3, NDUFA8, NDUFAB1, NDUFAF3, NDUFAF8, NDUFB1, NDUFB10, NDUFB11, NDUFB2, NDUFB5, NDUFB6, NDUFB7, NDUFB8, NDUFB9, NDUFC1, NDUFC2, NDUFS1, NDUFS2, NDUFS4, NDUFS5, NDUFS6, NDUFS7, NDUFV1, NDUFV2, NDUFV3, NEBL, NECTIN3, NEDD8, NEFH, NEFL, NEFM, NEK6, NEK7, NELFCD, NENF, NES, NFASC, NFE2L1, NFE2L2, NFIA, NFIC, NFIX, NGRN, NHERF2, NHP2, NICOL1, NIPSNAP2, NKX6-2, NLGN2, NME2, NME3, NOVA1, NPC1, NPC2, NPDC1, NPEPPS, NPL, NPLOC4, NPTN, NR3C1, NRBP1, NRBP2, NRCAM, NRDC, NRXN1, NSF, NSFL1C, NSG1, NSMCE1, NSMF, NTRK2, NTRK3, NUCB1, NUCKS1, NUCLEOLIN, NUDC, NUDCD3, NUDT16, NUDT21, NUDT3, NUDT9, NUMA1, NUPR1, NUTF2, OAZ1, OAZ2, OCIAD1, OGA, OGDH, OGDHL, OGFRL1, OGT, OLFM1, OLIG1, OMG, OPA1, OPALIN, OPTN, OS9, OSBPL8, OSTF1, OTUB1, OTUD7B, P4HA1, PA2G4, PACSIN1, PACSIN3, PADI2, PAFAH1B1, PAFAH1B2, PAIP2B, PALM, PAM, PAPSS1, PAQR6, PAQR8, PBXIP1, PCBD1, PCBP4, PCCA, PCDH9, PCDHGC3, PCM1, PCMT1, PCMTD2, PCP4, PCSK1N, PCSK6, PDCD4, PDCD5, PDE4D, PDE8A, PDHA1, PDHB, PDIA6, PDK4, PDXK, PDZD8, PEA15, PEBP1, PECAM1, PEG3, PEX5L, PFDN2, PFDN5, PFKFB3, PFKM, PFKP, PFN1, PFN2, PGAM1, PGD, PGM1, PGPEP1, PGRMC1, PHACTR3, PHC2, PHF10, PHGDH, PHKB, PHLDB1, PHLPP1, PHPT1, PHYHIPL, PICALM, PIK3R1, PIK3R3, PIN1, PINK1, PIP4K2A, PIP4K2B, PITHD1, PITPNA, PITPNB, PITPNC1, PJA2, PKM, PKP4, PLA2G12A, PLA2G4C, PLAAT3, PLBD2, PLCL1, PLD3, PLEC, PLEKHB1, PLEKHB2, PLEKHH1, PLEKHO1, PLLP, PLP1, PLPP1, PLPP3, PLRG1, PLS3, PLSCR4, PLTP, PLXDC2, PLXNB2, PLXND1, PMP2, PMP22, PMPCB, PMVK, PNISR, PNMA1, PNMA2, PNMA8B, PNN, PNRC1, PNRC2, PODXL, POGK, POLR1D, POLR2A, POLR2E, POLR2F, POLR2G, POLR2I, POLR2K, POLR2L, POLR3H, POMP, PON2, POU3F3, PPA1, PPDPF, PPFIBP1, PPHLN1, PPIA, PPIB, PPID, PPIF, PPIG, PPM1A, PPM1B, PPP1CB, PPP1R12B, PPP1R12C, PPP1R14A, PPP1R7, PPP1R9B, PPP2CB, PPP2R2B, PPP2R2C, PPP3CA, PPP3CB, PPP3R1, PPP6C, PPP6R2, PPT1, PRAF2, PRDM2, PRDX1, PRDX2, PRDX5, PREPL, PREX1, PREX2, PRKACA, PRKACB, PRKAG2, PRKAR1A, PRKAR1B, PRKCA, PRKCZ, PRMT2, PRNP, PRPF19, PRPF38B, PRPF40A, PRPF6, PRPH, PRPSAP1, PRRC2B, PRRG1, PRUNE2, PRXL2A, PSAP, PSAT1, PSD2, PSD3, PSEN1, PSMA7, PSMB1, PSMB5, PSMC4, PSMC5, PSMD10, PSMD12, PSMD13, PSMD3, PSMD7, PSMD9, PSME1, PSMF1, PTGDS, PTMS, PTN, PTOV1, PTPA, PTPN12, PTPRA, PTPRD, PTPRF, PTPRN, PTPRS, PTPRZ1, PTTG1IP, PURA, PVALB, PWWP3A, PXK, PYCR2, PYGB, PYGM, PYURF, QDPR, QKI, RAB10, RAB11B, RAB11FIP4, RAB11FIP5, RAB12, RAB13, RAB14, RAB18, RAB1B, RAB21, RAB2A, RAB31, RAB3A, RAB3GAP1, RAB3IP, RAB4A, RAB4B, RAB5B, RAB5C, RAB6A, RAB6B, RAB7A, RABAC1, RABEP1, RABGAP1L, RABGGTB, RABL6, RAC1, RACK1, RALBP1, RAMP1, RANBP9, RANGAP1, RAP1A, RAP1GDS1, RAP2A, RAPGEF5, RASD1, RASSF2, RASSF4, RB1CC1, RBM17, RBM3, RBM33, RBM6, RBX1, RCAN2, RDH11, REEP2, REEP3, REEP5, RELL1, RERE, RETREG2, REV1, REXO2, RFFL, RFTN2, RGCC, RGL1, RGMA, RGS5, RHBDD2, RHOA, RHOB, RHOBTB3, RHOC, RHOQ, RHOU, RMDN3, RMND5A, RNASE1, RND2, RNF10, RNF103, RNF11, RNF115, RNF13, RNF130, RNF141, RNF146, RNF157, RNF181, RNF187, RNF19A, RNF220, RNF40, RNF5, RNF7, RNH1, RO60, RPRD1A, RRBP1, RSRC2, RSRP1, RTCB, RTF1, RTF2, RTKN, RTL8C, RTN1, RTN3, RTN4, RTRAF, RUFY2, RUFY3, RUNDC3A, RXRA, S100A1, S100A10, S100A11, S100A13, S100A16, S100A6, S100A8, S100A9, S100B, S1PR1, SACM1L, SAFB, SAFB2, SAMD4A, SAMD4B, SAMHD1, SAP18, SAP30, SAR1B, SARAF, SART3, SAT1, SAT2, SBF1, SC5D, SCAF11, SCAMP4, SCAMP5, SCARA3, SCARB2, SCCPDH, SCD, SCD5, SCG2, SCG3, SCN1A, SCN1B, SCP2, SCPEP1, SCRN1, SDC3, SDC4, SDCCAG8, SDF4, SDHA, SDHB, SDR39U1, SEC11A, SEC11C, SEC14L1, SEC31A, SEC62, SECISBP2L, SEL1L, SELENOF, SELENOH, SELENOK, SELENOM, SELENOP, SELENOT, SELENOW, SEMA3B, SEMA4D, SENP6, SEPTIN11, SEPTIN2, SEPTIN3, SEPTIN4, SEPTIN8, SEPTIN9, SERF2, SERINC1, SERINC3, SERP1, SERPINA1, SERPINA3, SERPINB6, SERPINE2, SERPING1, SESTD1, SET, SETD3, SETD5, SETD7, SETX, SF3B5, SGCB, SGK1, SH3BGRL3, SH3BP5, SH3GL2, SH3GL3, SH3GLB1, SH3GLB2, SH3PXD2A, SHTN1, SIK3, SIN3B, SIRPA, SIRT2, SLAIN1, SLC12A2, SLC16A1, SLC1A2, SLC1A3, SLC1A4, SLC20A2, SLC22A17, SLC22A23, SLC23A2, SLC24A2, SLC25A1, SLC25A23, SLC25A4, SLC2A1, SLC30A1, SLC30A9, SLC38A1, SLC38A2, SLC3A2, SLC44A1, SLC44A2, SLC4A1AP, SLC4A4, SLC5A3, SLC6A1, SLC6A11, SLC7A1, SLC7A5, SLC8A1, SLC9A6, SLC9D1, SLCO1A2, SLCO2B1, SLK, SLTM, SLU7, SMAD2, SMAP2, SMARCA1, SMARCA2, SMARCA5, SMARCC1, SMARCC2, SMDT1, SMIM14, SMIM15, SMIM29, SMIM7, SMOX, SMS, SNAP25, SNCA, SNCB, SNCG, SNF8, SNN, SNORC, SNRK, SNRNP200, SNRNP25, SNRPN, SNU13, SNX1, SNX10, SNX17, SNX19, SNX2, SNX27, SNX3, SNX6, SOCS4, SOD1, SOD2, SORBS1, SORL1, SORT1, SOX2, SPAG16, SPAG7, SPAG9, SPARC, SPARCL1, SPART, SPAST, SPATS2L, SPCS1, SPECC1, SPECC1L, SPEN, SPG7, SPI1, SPIN1, SPIRE1, SPOCK1, SPOCK2, SPON1, SPP1, SPRYD3, SPTAN1, SPTBN1, SPTLC2, SPTSSA, SQSTM1, SRGN, SRI, SRP54, SRP9, SRPK2, SRPRA, SRSF2, SRSF4, SRSF5, SSBP2, SSR3, SSRP1, ST3GAL5, ST6GAL1, STAG2, STAMBP, STARD3NL, STAT2, STAT3, STAU1, STAU2, STK24, STK38L, STK39, STMN2, STMN3, STMN4, STOM, STON1, STRAP, STRBP, STRN, STRN3, STT3A, STT3B, STUB1, STX12, STX16, STX1B, STX2, STX4, STX6, STX7, STXBP1, STXBP3, STXBP6, SUGT1, SUMO2, SUMO3, SUN2, SUPT6H, SV2C, SWAP70, SYAP1, SYF2, SYNE1, SYNGR2, SYNGR3, SYNJ2, SYNM, SYP, SYT11, TACC1, TAF10, TAF13, TAF7, TAGLN, TAGLN2, TAGLN3, TALDO1, TAOK1, TAPBP, TAPT1, TAX1BP1, TAX1BP3, TBC1D14, TBC1D15, TBC1D5, TBC1D9B, TBCB, TBL1XR1, TCEAL2, TCEAL3, TCEAL4, TCEAL8, TCF25, TCFL5, TERF2IP, TF, TFRC, TGFBR1, TGFBR2, TGM2, TGOLN2, THRA, THY1, TIMM8B, TIMMDC1, TIMP1, TIMP2, TIMP3, TJP1, TLE5, TLK1, TM2D3, TM4SF1, TM9SF2, TM9SF3, TMBIM1, TMCC2, TMCO1, TMED2, TMED4, TMED7, TMED9, TMEFF1, TMEFF2, TMEM106B, TMEM141, TMEM144, TMEM14A, TMEM14C, TMEM176B, TMEM184B, TMEM219, TMEM41B, TMEM50A, TMEM59, TMEM59L, TMEM63A, TMOD1, TMOD2, TMSB10, TMSB4X, TMT1A, TMTC2, TMX2, TMX4, TNC, TNFRSF6B, TNIK, TNR, TNXB, TOLLIP, TOM1L2, TOMM20, TOMM7, TP53BP2, TP53INP2, TPD52, TPD52L2, TPGS2, TPM1, TPM4, TPP1, TPPP, TPPP3, TPR, TPRG1L, TPST1, TRAK1, TRAK2, TRAM1, TRAPPC3, TRAPPC5, TREM2, TRIM2, TRIM36, TRIM41, TRIM44, TRIM8, TRIP12, TRIR, TRPM3, TSC22D1, TSC22D3, TSC22D4, TSN, TSPAN3, TSPAN7, TSPO, TSPYL1, TSPYL2, TSPYL4, TSR2, TTC1, TTC3, TTLL11, TTLL5, TTLL7, TTYH1, TTYH2, TUBA1A, TUBA4A, TUBB2B, TUFM, TXN2, TXNDC15, TXNIP, TXNL1, TXNL4A, TXNRD1, TYROBP, UBA52, UBAC1, UBB, UBC, UBE2D3, UBE2E3, UBE2I, UBE2K, UBE2L3, UBE2R2, UBE2V1, UBL3, UBL5, UBLCP1, UBR5, UBXN1, UBXN4, UBXN6, UCHL1, UFC1, UFM1, UGT8, UHMK1, UNC50, UQCR10, UQCR11, UQCRB, UQCRC1, URI1, UROD, USF2, USP11, USP14, USP22, USP32, USP33, USP34, USP47, USP48, USP54, USP9X, UTRN, VAMP1, VAMP2, VAMP3, VAPA, VAPB, VASH1, VAT1, VAT1L, VCAN, VCPIP1, VDAC3, VEGFB, VIM, VMP1, VPS13B, VPS13C, VPS41, VPS4A, VSNL1, VTI1B, VWA1, VWF, WARS1, WASF2, WASF3, WASHC4, WBP2, WDFY3, WDR26, WDR82, WDR83OS, WLS, WNK1, WSB1, WSB2, WWOX, XBP1, XRCC6, YBX1, YBX3, YES1, YIPF3, YIPF4, YKT6, YPEL3, YPEL5, YTHDC1, YWHAE, YWHAG, YWHAH, YWHAQ, YWHAZ, ZBTB47, ZBTB7A, ZC3H13, ZC3H15, ZCCHC17, ZCCHC24, ZCRB1, ZDHHC17, ZDHHC20, ZEB1, ZEB2, ZFAND3, ZFP36, ZFP36L1, ZFP36L2, ZFP91, ZFYVE21, ZHX1, ZKSCAN1, ZMAT2, ZMPSTE24, ZMYM2, ZMYND11, ZNF106, ZNF189, ZNF24, ZNF358, ZNF385A, ZNF428, ZNF483, ZNF644, ZNF664, ZNHIT1, ZNHIT6, ZRANB1, ZSCAN18, ZSWIM9, ZYX
